Paper: PMC9242006
Source: Rummagene, which extracts columns of genes from supplementary tables. Genes are given as human symbols even where the study used another organism, and not in the table's order.

Column: Table1.DOCX-0-Protein
Caption: Click here for additional data file
Genes (9): CFTR, FABP4, FGF1, FGF2, HSPA1A, IDE, S100A3, SYT1, TAT
